Paper: PMC10357627
Gene lists read by software from the paper's tables and supplementary files (Rummagene). Names were converted to human gene symbols, whatever the organism studied; row order is not kept.

Column: 12931_2023_Article_2494.pdf-3-Gene_Name
Genes (15): AGT, ANPEP, ANXA1, B2M, CLEC11A, CLEC4G, CTSV, DNASE1, GLA, MGAM, MYH9, NAGLU, PGLYRP1, SCGB1A1, SERPINA3

Column: 12931_2023_Article_2494.pdf-4-Gene_Name
Genes (5): AGT, CD14, CTSC, MMP9, S100A8

Column: 12931_2023_2494_MOESM1_ESM.pdf-1-Gene
Caption: from median protein abundance of respective MS run, as described above (Additional file Fig. **1**)  Additional file 1: Contains supplementary figures and tables to give further detail to the methods and results section
Genes (36): AGT, ANPEP, ANXA1, B2M, C1RL, CD14, CEL, CGREF1, CLEC11A, CLEC4G, CTBS, CTSV, DNASE1, EFEMP2, FBLN1, FBXO38, GLA, HEG1, HOOK2, IBSP, MCAM, MGAM, MYH9, NAGLU, NAPSA, NRXN1, PGLYRP1, PRG2, PRR4, RPS27A, SAMD1, SCGB1A1, SCLT1, SERPINA3, TOR3A, YME1L1

Column: 12931_2023_2494_MOESM1_ESM.pdf-2-Gene
Genes (35): AFM, AGT, ALDOB, APOC3, AZGP1, BCAN, C1RL, CD14, CLEC11A, CSF1, CTSH, CTSV, ECM1, FABP5, FGFR2, GGH, HBB, HOOK2, IGFBP3, IGFLR1, LGALS3BP, LRG1, MEPE, MGAM, NRXN1, NUCB1, PRG2, PRR4, SAMD1, SCNN1G, SDCBP, SEMA3C, TOR3A, TTR, VGF

Column: 12931_2023_2494_MOESM1_ESM.pdf-3-HBA1_HBA2
Genes (20): ANXA1, CAMKK2, CGREF1, COL6A3, CPM, CPQ, CTBS, DEFB1, ICAM2, LAMP3, LCN1, NCMAP, NDST1, NEGR1, PRCP, RNASE1, SERPINA6, SLITRK1, SOX12, TNC

Column: 12931_2023_2494_MOESM1_ESM.pdf-4-Gene
Genes (37): ABHD14B, ACY1, AGRN, AGT, ALDH2, AQP2, ARSA, ATRN, CAMKK2, CASP14, COL15A1, CRELD1, CTSC, DDAH2, DMKN, GPRC5B, HMCN2, HP, KRT16, LAMP2, LEAP2, MARCKS, MMP9, NECTIN2, NRXN3, NUTF2, PARK7, PRCP, QPRT, RNASE1, ROBO4, S100A7, S100A8, S100P, SERPINA7, SYNPO2, TAC3

Column: 12931_2023_2494_MOESM1_ESM.pdf-6-Gene
Genes (32): AGRN, C3, CD248, COL9A3, CSF1, DMKN, ECM1, GPC3, HBB, HMCN2, HP, HSP90AA1, HSPG2, IGFBP3, IGFBP7, IL6ST, ITIH1, KNG1, LAMP3, LGALS3BP, NPC2, NUTF2, OPCML, PEBP4, PGLYRP1, PROCR, PVR, RNASE1, ROBO4, SERPINA5, SOX12, TPM3

Column: 12931_2023_2494_MOESM1_ESM.pdf-7-AGT
Genes (29): ANPEP, AQP2, CD5L, CEL, CNTN1, COL11A2, COL15A1, COL6A5, CSPG4, EGF, FBLN2, GC, GPRC5B, KRT16, LAMP2, MAN1A1, MCAM, MMP9, NDST1, NENF, OLR1, ORM2, PHPT1, PLAU, PRCP, SEMA3C, SERPINB3, TTR, VGF

Column: 12931_2023_2494_MOESM1_ESM.pdf-8-Protein_s_included_in_model
Genes (7): B2M, CTSC, DNASE1, MMP9, PGLYRP1, S100A8, SERPINA3
